Gene lists read by software from the paper's tables and supplementary files (Rummagene). Names were converted to human gene symbols, whatever the organism studied; row order is not kept.

Genes (8): LCAT, LRAT, PEMT, PLA2G2A, PLA2G2D, PLA2G2E, PLA2G2F, PLA2G4A
Column: 12906_2023_Article_3944.nxml--Gene_Name; 12906_2023_Article_3944.nxml--Gene_Name_3
Caption: network based on parameters including degree, betweenness, closeness, and stress in this network (Table **3**)  The top 8 nodes based on degree, betweenness, closeness and stressPLA2G4ALCATPLA2G2ALRATPLA2G2EPLA2G2DPLA2G2FPEMT

Genes (8): LCAT, LRAT, PLA2G12A, PLA2G2A, PLA2G2D, PLA2G2E, PLA2G2F, PLA2G4A
Column: 12906_2023_Article_3944.nxml--Gene_Name_1; 12906_2023_Article_3944.nxml--Gene_Name_2

Paper: PMC10123985
